Paper: PMC4628260
Source: Rummagene, which extracts columns of genes from supplementary tables. Genes are given as human symbols even where the study used another organism, and not in the table's order.

Column: 12885_2015_1814_MOESM2_ESM.xls-Orth_Up-Unnamed_1
Genes (112): AAK1, ABCD1, ACLY, ACSBG1, ACTR3, ADAP1, ALDH4A1, ALDOB, ANKRD44, AP1G1, AP2A1, APOA2, APOC3, ARHGEF2, ATP2B2, BCAR1, BDH1, BMI1, BTN3A2, C8G, CA10, CACNB1, CACNG4, CEACAM8, CELSR3, CNR2, COPG1, CYB5A, DBI, DEFB1, DTX2, DYNC1LI1, EEF1D, FABP1, FAM20A, FBXO33, FZD4, GATAD2B, HAL, HDAC3, HNRNPK, HOXB4, HRH4, IFFO1, INPP1, JADE2, JAM3, KNG1, LEAP2, LGSN, LMNA, LRP1, MAPKAP1, MED14, MON1B, MRPS6, MTSS1, NASP, ODAD1, ORM1, PCBP2, PDK2, PFKP, PNPLA3, PRSS1, RASSF4, RGS20, RNF181, RPL15, RTN4, SCAND1, SCD, SDC1, SERINC5, SERPIND1, SLC16A3, SLC1A7, SLC22A14, SLC2A8, SLC35B3, SNRNP48, SPAG6, STAU1, TBC1D16, TBC1D8, TEAD4, TESK2, TF, TKT, TMEM143, TMEM208, TMEM45A, TRAM1, TRIM26, TRIM47, TST, TXNIP, UGT3A1, USP20, USP4, USP9X, UTRN, VASN, VGLL4, VIL1, VTN, WDFY2, WWP1, YME1L1, ZC3H3, ZFP3, ZFTRAF1

Column: 12885_2015_1814_MOESM2_ESM.xls-Sub_Up-Unnamed_1
Genes (188): ABCC1, ADAM23, ADAM28, ADAM9, ADCY1, ADSS2, AGA, AGTRAP, AKR1C1, ALDH1L2, ALOX5, ANP32E, ARFGEF2, ARHGEF10, ARV1, ASAH1, ASAP1, ASNS, ATF7, ATP11B, ATP5MC1, ATP8B2, B3GALNT2, BSPRY, BTNL9, C9orf72, CALCA, CCDC51, CCDC68, CD109, CDC73, CDKL1, CEP76, CHKB, CHMP1B, CHTF18, CLCC1, CLDN18, CLDN4, CLN8, CNOT7, CPLX2, CRTAP, CSNK2A1, CUL4A, DCTN6, DENND4A, DESI2, DIP2C, DIRAS3, DNAJC10, DPM1, EGF, EIF1, EIF4EBP1, ERF, ERICH1, EXOSC8, FAM114A2, FAM81A, FBLIM1, FBXO25, FDFT1, FH, FMN2, FUT1, GCLC, GK5, GOSR2, GP6, GPHRA, GSR, HACD3, HAX1, HDAC10, HDDC2, HMBOX1, HMGCR, HORMAD1, IARS1, ICE2, IDH3G, IFI30, IL18R1, INTS10, IRF6, JADE1, KATNA1, KICS2, KRT19, LEPROTL1, LYRM2, MACC1, MAK16, MAL2, MAP7, MCM8, MDK, MINDY4, MRPL24, MT1E, MTBP, MTX3, MUC15, NAA25, NABP1, NCAPH2, NEIL2, NEK7, NFE2L3, NFXL1, NHLRC3, NLRP2, NOP56, NPEPPS, NSUN3, NXPE3, PDIA5, PHF20L1, PHTF2, PIF1, PIGK, PIGM, PIM3, PLGRKT, PPARGC1B, PPP2R2A, PROCR, PRRX1, PSAT1, PSMD1, PTPN13, RENBP, RPP30, RPRD1A, RS1, RTL6, SDHC, SEL1L3, SIVA1, SLC22A3, SLC25A37, SLC30A5, SLC35B1, SLC3A2, SLC40A1, SLC7A11, SLC7A5, SLC9A8, SMARCC2, SMIM11, SNAPC3, SNAPC5, SPRTN, SQLE, SQSTM1, STC2, TBCE, TCEAL4, TIGD1, TIMM21, TIMM22, TIMP4, TIPRL, TM2D2, TMCO1, TMEM267, TNFRSF10A, TNFRSF10B, TNFRSF19, TOMM22, TRMT6, TSEN15, TSR1, TTC17, TUBGCP3, TXN2, UBXN8, UCHL1, UCN2, UTP25, WASHC4, WDR36, XPO7, ZNF114, ZNF124, ZNF746, ZNF804A

Column: 12885_2015_1814_MOESM3_ESM.xls-Orth_Up-Unnamed_1
Genes (34): AHSA1, ARF1, BRCC3, C16orf46, CDK2AP2, CHORDC1, CKS2, DNAJA1, ELP5, FKBP11, FKBP4, FLVCR2, G2E3, HSPA4L, INPP1, JMJD6, LMAN2L, LY6G5B, MRPS6, PPID, PRR3, RAB3IP, RAP1GDS1, RBM33, SELENOS, SERPINH1, SGO2, SIAH2, STIP1, SUGT1, TMEM42, TP63, WSCD1, ZDHHC6

Column: 12885_2015_1814_MOESM3_ESM.xls-Sub_Up-Unnamed_1
Genes (12): ANGPTL4, ATOSA, C5orf22, DPP8, EIF3A, HGD, LBP, PCCB, SIN3A, SLC30A1, WDR26, ZSCAN30
